Paper: PMC12895850
Gene lists read by software from the paper's tables and supplementary files (Rummagene). Names were converted to human gene symbols, whatever the organism studied; row order is not kept.

Column: 40360_2025_1074_MOESM1_ESM.docx-0-Primer; 40360_2025_1074_MOESM1_ESM.docx-1-Primer
Genes (6): KRT7, CYP1A2, CYP2C9, KRT19, CYP3A4, ALB
